Paper: PMC7181496
Source: Rummagene, which extracts columns of genes from supplementary tables. Genes are given as human symbols even where the study used another organism, and not in the table's order.

Column: 13023_2020_Article_1380.nxml--Syndrome
Caption: MEN**1**  Bone phenotypes in hereditary endocrine tumors, and possible molecular involvement of responsible genes in the regulation of bone and mineral metabolismMEN1MEN2MEN4VHLPGL/PCC syndromesHPT-JTCSCNCTSCNF1
Genes (6): VHL, CS, MEN1, NF1, CDKN1B, PRKAR1A

Column: 13023_2020_Article_1380.nxml--Responsible_gene_s
Genes (7): CDKN1B, PTEN, VHL, PRKAR1A, RET, MEN1, NF1
